Paper: PMC10265985 (part 21 of 28)
Gene lists read by software from the paper's tables and supplementary files (Rummagene). Names were converted to human gene symbols, whatever the organism studied; row order is not kept.

Column: pnas.2300052120.sd06.xlsx-Interneu_II-GeneId
Caption: Dataset S06 (XLSX)  Click here for additional data file
Genes (402): CFL1, ENOX1, DTNA, TOMM20, MAGI2, HIBCH, PRKG1, GPHRB, UBB, NOS1AP, GAPDH, STMN1, PPID, RPL5, RPL11, DOP1B, RHBDL3, RPL3, ETV5, ARL15, ATP5PO, BID, CALM2, OPA1, CACYBP, PDXDC1, SEPTIN7, DNAJB6, GHR, P2RY14, PELI2, PRDX2, PEBP1, EIF1, OTUD7A, ADARB2, HMGN1, IER5, TLE5, RPL23, RPL19, BACE2, SPSB3, DDX24, SORCS3, CACNA2D3, ZNF609, SORBS2, CACNA1C, FXR1, SEPTIN3, SPIDR, RPL24, PGK1, KAT6B, UQCR11, HOOK2, SNAP23, FILIP1L, PSPC1, CACNA1B, FAM171B, ARL4A, ARMCX5-GPRASP2, VWC2L, FRMD4A, DENND2A, KCNQ5, BEX4, NALF1, TCF4, STXBP5, SGTB, SNAP25, CRPPA, RELCH, OSBPL1A, RPL41, WSB1, SEC31B, CKAP5, THSD7B, OCIAD1, RPL29, ZBTB16, MIF, PTGES3, PWWP3A, ERRFI1, NTNG1, ITPRID2, STXBP4, CADM2, HSD17B12, INPP4A, RPS27A, ATP1B1, RAB11A, GPR75-ASB3, TRIO, HSPA4, MRTFA, RPLP1, NR3C1, BEX2, DYNC2H1, PRNP, TCHP, GNAL, LRRC4C, LUC7L2, EIF4A2, ATP5MK, PTPRM, ATP2C1, POLR1C, POU2F2, LPIN1, RETREG2, PPM1H, TAFA2, DOCK4, BAG3, TRPC6, ZNF638, KRT222, LAMB1, DNAJB4, CHORDC1, DCAF5, SYNC, GPHRA, SEPTIN6, RABGAP1L, CYCS, SERP1, ANGPT2, PLEKHH2, BPTF, UBE2D3, RPL7A, YWHAH, EIF2S2, TSEN15, PREX2, STXBP5L, RPL6, TNRC6A, MOB4, ATP6V0E2, IFNGR2, KCTD2, SH3KBP1, SERINC1, KIAA1958, UNC5C, FAM222B, SEC62, NDUFB2, SPAG16, CNTLN, RPS25, CAMK1D, BEX3, PHACTR1, RBFOX1, OAZ1, MAGI1, DOP1A, CCDC85B, TOM1L1, RPS15, RPL38, MICOS10, RPS27, YWHAG, ELOB, RPRD2, TPCN1, PHF3, SETD5, ANKUB1, RPL28, SYN2, LRATD1, TUBB3, CCDC88A, ANK3, PLEKHD1, ARL4C, EFCAB13, CALM3, MARCHF1, CFAP299, AOPEP, TPI1, ATP6V1G1, UNC13C, LIMK2, CERT1, RTN4, TTLL7, SCLY, SEZ6L, KTN1, ATP6V0C, RPL21, PVALB, HIKESHI, ACBD6, PCCA, ZNF574, TARS1, DLGAP1, MAK, CNTN1, SSH1, BMERB1, RPL26, TASOR2, RPL34, MYO16, HSPH1, DNAJB1, CNPY1, MMP24OS, COX20, NBEA, RPS4X, SNAP91, TMTC2, PRDX5, RPL10, EHBP1, SSB, FKBP4, ZNF875, RHOBTB3, HOMER3, GABARAP, HSPA4L, LRRN2, ADAM17, TIMP3, ATOSA, BAZ2B, HLA-DPB1, CCDC81, SLC35F3, GRIA4, HSPA8, SORBS1, CKB, RPL36, SYN3, HSP90AA1, HSPE1, INPP4B, ARMC2, AHCTF1, EML5, SDK1, ACTR3C, GALNT14, CUX1, CRLF3, C17orf67, CERS6, UBE3A, RPL14, ATP5F1B, CTNND1, EPB41, SUSD4, LRBA, CEP192, TRPM3, GABRB1, APP, DCLK1, FMR1, RRAGB, SIPA1L3, RPL32, FERMT3, PTMS, FAF1, NALCN, FGF14, SCGN, TPT1, RPL15, NEGR1, ABLIM3, OMG, KIF5C, ZBTB20, SARAF, NRIP3, UQCRB, ANKRD26, HSPA1B, HSPD1, MAP1LC3A, ANO4, ACTB, TMEM117, RPLP2, RPS23, HSPA1A, UBC, ZNF346, EEF1G, TNRC6B, TOMM7, RPL37A, ECHDC2, SLC60A2, VCAN, ANKRD30BL, SLC5A3, PTEN, STRADB, DIPK2A, FRMPD4, CAP2, PCM1, SPOCK1, TM2D3, MYRFL, RPL13A, YWHAQ, SLC3A1, HSPB1, ANGPT1, SEPTIN11, DNAJA4, MRPS6, CFAP92, GRID1, HSPA6, MYO5B, CDC37, INSYN2A, PDE10A, GRIK3, RPL17, DLG2, SELENOW, TENT4B, LAPTM4B, GRM3, RPS12, RPL18, FAU, DNAJA1, AGBL4, ST13, HNRNPU, RUNDC3B, EFCC1, GALNT17, DIPK1A, GABRB2, MORF4L2, RPL37, MIB1, CALM1, HSP90AB1, SYNE1, RPS17, RPS28, DHX29, AHNAK, NOLC1, TASOR, TCERG1L, MORC4, EIF5, MYT1L, FBXL14, CCDC59, NGRN, NDUFB8, TCP1, ZFPM2, NKTR, ADNP2, MRTFB, APPL2, ATP6AP2, MTCH1, COX7C, STIP1, LANCL3, RAB3IP, ALOXE3, CSMD1, INSYN2B, TMEM167A, CAMK2N2, CEP112

Column: pnas.2300052120.sd06.xlsx-Micro-GeneId
Caption: Dataset S06 (XLSX)  Click here for additional data file
Genes (69): TASOR, PALM2AKAP2, ARHGAP26, TXNIP, LRRC8C, BCO2, CX3CR1, ZBTB16, TMEM163, ASB3, TPTEP2-CSNK1E, FMR1, MARCHF1, AOPEP, SLC49A4, CCND3, CERT1, GRID2, DENND3, SEPTIN7, MOB4, MICOS10, RELCH, CTNND1, CELF2, NIBAN1, LTC4S, SRGAP1, POLR2J3, MRTFA, SH3RF3, ARGLU1, TASOR2, MSR1, DENND11, ILRUN, ACSL1, RGS10, CHORDC1, KCNMA1, MRC2, SPATA6, PWWP3A, JAZF1, DPYD, CCDC200, RUNX1, FMN1, FKBP5, KIF26B, DLEU7, RNF149, DOP1A, SLC35G2, RGS1, SSH2, SLC11A1, CGNL1, MED12L, ERC2, SMAP2, LPAR1, SLC1A3, HSPA1A, MRPS28, HSPA1B, CD163, RESF1, TBC1D14

Column: pnas.2300052120.sd06.xlsx-Oligo-GeneId
Caption: Dataset S06 (XLSX)  Click here for additional data file
Genes (317): TPTEP2-CSNK1E, MINDY2, ASAP1, RAC1, KIF13B, LANCL2, HSPH1, RANGAP1, MRTFA, CTNND2, ADAM10, ELOVL5, SLC5A11, CHORDC1, MTCH1, PDE1C, IKZF2, ERRFI1, PPP2R2A, MDGA2, DNAJA4, SUGT1, HMGB1, EIF5, CYP39A1, HSPA4L, TSHZ1, AHCTF1, APLP2, SPMAP2L, MAP7D2, DNAJB2, SUMF1, RAPGEF6, MYLIP, FXR1, DIPK1A, ERBB4, GYS1, ATXN1, CERS6, ATF3, GRID1, FAM117B, CTTNBP2, SLC25A48, INSYN2B, TAFA5, SHTN1, MITF, HERC4, SGK1, PLOD3, PMVK, APP, ENOX2, P4HA1, DNAJB4, KIRREL3, HSPE1, KCNAB1, NKRF, RASSF4, GPHRB, NOP56, HNRNPU, ZBTB16, RGCC, C17orf67, MOB4, CRYAB, TET3, DNAJA1, FOS, ACER2, HNRNPA2B1, AHSA1, NAV2, HSP90AA1, NPAS3, QKI, PNLDC1, SH3TC2, CACYBP, FMR1, BAG3, CLK1, BCAS2, KLF9, CHD1L, IL1RAPL1, SEPTIN8, ZNF638, TBC1D5, UBC, PPP1R3C, TASOR2, CTNNA3, CPEB4, PHACTR3, CDC42BPA, CLK3, TRAK2, TRIM26, CAMK2G, ZNF652, TLE4, NUDC, DPYD, SLC7A5, JMJD6, HSPA8, GPN1, SORBS1, NOP58, NCAM2, DHDH, DYSF, PALM2AKAP2, SOX4, TOB1, HSPA1B, CPEB1, ITPRID2, FRMD5, PRPF40A, TENT4B, SOX2, IER5, TMTC2, DNAJB1, ZNF24, KIAA1328, KMT2A, SEPTIN7, HSPD1, HSPA1L, DPYSL2, INTS6, DIS3L2, RELCH, NUCB1, KIF6, PLAAT3, TRA2B, MCU, TMEFF1, FCHSD2, ATP6V0C, PTGES3, TACC1, SEM1, LRRC23, HSP90AB1, CWF19L2, ST13, BRD2, ARAP2, DUSP10, ATP5F1B, BACE2, MAP1A, BCL2, USPL1, HIBCH, SLC39A6, ATP1A1, DENND11, AOPEP, AHNAK, ZFAND2A, KDM5A, VRK2, HSPA6, UBB, LAMA2, OTUD7A, ZNF106, CHRM5, PLCL1, CDH20, NRXN3, MND1, TSPYL4, TMTC4, FMNL3, TSC22D2, DOP1A, TAOK3, LCOR, RABGEF1, SVEP1, UGT8, TASOR, ARHGAP5, FBXW10B, SEPTIN4, OAZ1, MAP4K5, OPA1, MRPS6, NTM, FMNL2, ETNK1, IL17RB, DLG1, NUDT9, DLC1, RYBP, PPP2CB, ZNF808, PPP1R15A, EFHD1, MKNK2, NALCN, MCL1, PIP4K2A, DUSP16, KCNMB4, SLC38A2, BBS2, MVB12B, TMEM123, FIGN, TPT1, ZNF536, GPBP1, DIPK2A, RUVBL2, SNAP23, WWOX, PPP2R2B, SC5D, SLC22A23, SERPINH1, GIPC2, GATM, ITFG1, FERMT3, EEF1G, PLCG2, CHLSN, MIB1, PGK1, ARMCX5-GPRASP2, YWHAG, HSPB1, TMEM144, CAMK2D, UQCC5, ZBTB7A, ZNF701, ZNF83, POU2F2, CRY1, KANSL1L, ZBTB20, TANC1, ZNF516, NFAT5, TCEAL9, TCP1, DNAJB6, LRIG1, CERT1, PLEKHH1, CCT5, RO60, SH3BGR, SNX19, SFPQ, NUFIP2, MAP2K4, RTN4, SQSTM1, PROX1, TBPL1, HSPA9, CCDC88A, L3MBTL1, MORF4L2, CCT4, RAPGEF5, FNIP1, BAZ2A, SLC5A3, FKBP5, NAA16, ATP2C1, POLG2, KLHL25, HSPA4, OSBPL1A, ADAM17, TSPYL2, GRID2, SESN3, GCNA, HSPA1A, IP6K3, SEMA6A, UBL3, TTC17, EIF4G2, FKBP4, BNIP3L, XPO1, DOCK5, ABHD3, UBE2B, PDXK, CCNH, SPOCK1, RESF1, STPG4, STIP1, ADAMTS1

Column: pnas.2300052120.sd06.xlsx-OPC-GeneId
Caption: Dataset S06 (XLSX)  Click here for additional data file
Genes (323): FTCDNL1, NOP58, GAPDH, KCNIP1, ZRANB2, NUDC, CD47, CLASP1, ZFYVE9, MAP1A, NAV2, NFAT5, DMTF1, TNS3, SAMHD1, SASH1, ATP1B2, CAMK2D, MCU, BCAS1, RBL2, HNRNPDL, FAM89A, PCDH9, TCP1, SUGT1, FKBP4, MPDZ, CAP2, CEBPD, B2M, DNAJB1, FMNL3, ELMOD1, STIP1, MIB1, RIN2, CERS6, GNAS, PTGES3, TAFA1, P4HA1, S100B, HSPE1, MAP2, HMG20A, RGCC, KIZ, SH3BGR, CCDC88A, KCNQ2, PPID, HUNK, RALYL, ABHD3, CWF19L2, SPARCL1, IKZF2, PTPRE, PRRX1, PDS5A, MYO7A, MYT1L, AFAP1L2, MBNL2, HSPB1, SLC5A3, CLASP2, BCKDHB, NUFIP2, MAP4K3, DECR1, PLEKHH2, DIPK1A, USP54, KLHL25, FMR1, USPL1, CPEB2, OPHN1, CD9, PROX1, TASOR2, MRTFB, LRRN1, TENT4B, ELOVL5, PLLP, DOP1A, STK33, USP3, CALD1, CRISPLD2, PLCG2, AHCTF1, BANP, HSPA4, SF1, ARB2A, FAM221A, PPM1B, TAFA2, RAI1, ACTB, MARCHF1, SAMTOR, CHD2, YARS1, QKI, MAP2K4, LUZP2, LRFN2, ZFPM2, B3GAT2, MMD2, HERC4, ZSWIM6, CAPN7, XPO1, PIK3R1, GPBP1, ITGB3BP, ACTG1, SGCZ, PLEKHA6, MYRFL, UBR2, GPR75-ASB3, TSHZ1, ALK, SRSF11, HSPA6, HSP90AB1, NOP56, HMGB1, DYNC1I1, BAG3, MTSS2, SMARCA2, CIT, ST13, MTCH1, BPTF, ATP2C1, NAA16, GRIA4, SERPINH1, DNAJB6, RANGAP1, RAB39A, MRPS6, CMSS1, ADGRG1, TAOK3, NR3C2, SGIP1, ATP5F1B, HIBCH, AOPEP, MAGI3, NRCAM, HSPA1B, RAB10, HLA-A, MEGF11, NUP42, PLAAT1, MED13, DNAJA4, SESN3, NTN1, SETD5, CADM2, PLOD3, ADGRL3, CCT4, RELCH, C17orf67, SMOC1, MSMO1, ST3GAL6, SEMA5A, ASCL1, WWOX, OSBPL1A, PDS5B, ANKRD10, HNRNPU, MAPT, CAMSAP2, OPA1, UBE2H, PARD3B, CACNA1D, BEND4, RASSF4, FXR1, CMYA5, MGLL, OSBPL3, SMAD1, ARL15, TANC1, ZDHHC2, SOX5, KANSL1L, NFKBIA, CDYL, HSPA4L, CHORDC1, BEST3, AHSA1, ARHGAP5, VWA8, TIMP3, HLA-C, GPHRB, CHST3, ACAP3, TET3, CACYBP, GIPC2, PDZRN3, KTN1, NMNAT3, DCAF5, TRIM26, PLPPR5, CD81, KLRD1, MAP2K5, APCDD1, ARHGEF7, ZBTB16, MBOAT7, SOS1, BMERB1, PRKCE, NKAIN4, MOB4, BACE2, SLC16A7, PHLDA1, SMYD3, TTLL7, SMARCA1, DGKB, NCOA1, GRIK2, DYNC1I2, DNAJA1, MTMR3, HSPA1A, CERT1, ADGRA3, HIF3A, PTGDS, AIG1, RAB11A, PTPN13, MEF2A, KDM5A, CRYAB, TSC22D4, HEPN1, PAPOLA, JAM3, ATP1A2, HSPH1, KIF19, ABI1, FAR2, DST, ARFIP1, HSP90AA1, DDIT4, CCDC59, SORBS1, SORCS1, MAPRE2, CNTN1, MFF, RAP1GDS1, MDGA2, GCNA, ZNF83, POU6F2, DNAJB2, KAT2B, APTX, FARP2, ATP2B4, SORL1, SPTAN1, APOD, LRP1B, PHYHIPL, PRMT3, PLPPR1, HSPD1, UGT8, MAPK8, WSB1, MMP16, MT1X, APP, TAFA5, ZNF708, BACH2, CDH10, ZNF516, SEPTIN7, SLC7A5, IL17RB, SGMS1, FKBP5, H3-3B, ADCY8, PRKD1, EEF2K, ZNF24, HSPA9, SEL1L3

Column: pnas.2300052120.sd09.xlsx-Astro_I-GeneId
Caption: Dataset S09 (XLSX)  Click here for additional data file
Genes (1329): FBXL13, ZNF248, KIF16B, FOS, KDM6B, DNAJB1, RBL2, MTHFD1L, RBKS, YEATS2, ABHD3, CHD6, GEM, OSBPL9, CCT4, CDKAL1, RYR3, SYNM, XYLT1, IQCB1, HEPN1, MOB4, TMED10, KANSL1L, FGGY, MTARC2, MRTFB, PDE5A, MT1E, ACBD6, AOPEP, COP1, OAZ1, MBOAT7, HIPK3, CSGALNACT2, PON2, SPARCL1, PCSK5, ACTRT3, DOCK5, CROCC, HSP90AA1, EIF5, IER5, MAF, MFAP3L, PTPN22, TGFBR3, PMVK, RNF13, FTCDNL1, RNF19A, HERC3, RCAN1, PEA15, SCUBE2, PRKN, SH3BP2, CSNK1A1, PLSCR4, CWF19L2, DNTTIP2, VPS8, CTXND1, RSU1, KANSL1, CDK5RAP2, EMX2, APP, TENM4, DNAJC6, ENAH, ADAM9, CKB, ABTB2, DYM, FEM1C, OVCH1, ELOVL6, KDM3A, SPTAN1, TRIM69, PCBP1, CACNA2D3, HIF3A, RICTOR, EVA1C, WIF1, NPNT, RNF43, RORA, SNRNP70, HES1, SPIRE1, HIPK2, PAPOLA, EXOC6B, ATP9B, ETV1, NSD1, LRRC7, VPS13B, VIM, CHCHD3, ATP2B2, ASH1L, BIRC3, LEPR, JUND, CD99, POLG2, MKNK2, GASK1A, TXNIP, STON2, TMTC1, ACER3, NPHP3, AKAP10, FAF1, AKAP13, MAP3K14, EFNB2, HSPA6, NRXN3, VPS13D, TLK2, JUN, RAB21, FERMT3, MAOB, TPT1, TTC28, CASP7, ARID4B, INVS, SNTB1, RALGDS, NPL, SDCCAG8, CAMK2D, TDRD3, RGL1, OPHN1, GALNT10, PPARGC1A, BHLHE40, LATS2, PIK3R1, PDE4D, STK3, MAML3, CPED1, NRG2, NAMPT, RNF150, MRTFA, HDLBP, RYBP, DST, SPRY2, DRC11, HMBOX1, ZCCHC24, SCMH1, STXBP6, SLC7A2, ZRANB3, FRMD5, PCDH17, ZNF827, CADPS, RGMA, NR4A1, TUT4, SYCP2L, DNAJB6, PRPF38A, ZNF83, SLC44A3, CEMIP2, ITGAV, IFNAR2, ZNF331, SLC2A12, ZSWIM6, DOCK9, PDE7A, CIP2A, HSPB1, TMEM123, FGD4, ATE1, RDH10, DNAJC1, EEF1A1, EXOSC10, SOD2, C2orf69, DMTF1, STIM2, ADGRL3, PEX2, RCOR3, BTBD9, PHF3, NCEH1, KIF2A, SPAG16, SHISA6, NFIA, UBAP1, GPHN, UMAD1, VCAN, ITPRID2, ACTR3B, ARID1A, MFHAS1, LAMC1, DPY19L1, PSME4, KAT2B, EPC2, C2CD5, PAICS, HNRNPDL, FAS, SNAP23, TSPYL4, FOSL1, DNAJB4, LRBA, NCOA6, TNKS, MON2, NAA16, SRGAP1, KCNMB2, RRAD, METTL2B, ITFG1, PHLDA1, PIBF1, TBC1D23, EDA, RGCC, KIAA1328, LIMCH1, IPO7, SCFD2, PAXBP1, MIB1, GNAS, TACC3, MAIP1, ATR, RGS2, DYNC2I1, FOSL2, PLOD2, GATAD1, MYEF2, TRAK1, SCARB2, ABCC9, RTN4, ZNF708, TRPM3, ANO5, POFUT3, ADAM17, SERPINH1, PDK1, SORBS1, CPM, TTC17, DNAJB2, HGF, RUVBL2, ARL8B, IDH1, COL5A3, RNF111, PARP9, ZNF24, LRMDA, TNRC6B, VPS13A, CAP2, MACF1, LRRTM2, PAMR1, NOP58, RFTN1, ANO10, ITGB4, EFR3B, POU6F2, YTHDF1, ITPK1, DENND5B, PRKD1, PMP22, FNDC3A, NBPF26, PRDM16, ANGPTL4, BICD1, LRRC23, BIRC2, ATP1A2, ZIC1, PHKB, GNG12, TENT4B, FAM13A, CHORDC1, ADAM23, USPL1, KHDRBS3, NRIP1, ALCAM, TAFA1, CCT6A, UQCC1, FTL, SLC35F1, HELB, BMPER, ALDH1L1, MTERF1, GNG7, CTH, ZHX2, SRBD1, NAV1, HSPA4, EPC1, RNF10, NFIB, MCU, ASCC3, GABARAPL1, HSPA4L, PTPA, LIMK2, YAP1, SGK3, NSRP1, STIM1, RIGI, KCNK1, NKRF, SIPA1L2, DENND1A, ELL2, NCOA1, CEP192, FOXP1, UGGT2, PNRC1, CPNE8, MAPT, LRP4, USP38, SCN11A, JAKMIP2, HOMER1, SLC25A12, TPP1, BBS2, ZNF292, PTGES3, NT5C2, LUZP2, SOD1, SLC60A2, PPHLN1, MYO9A, RAB11A, MAGI1, MAX, PSMG4, FAM120A, PPP4R2, GIPC2, PDE10A, HSPA5, JMJD1C, RASSF8, FBXL7, AKT3, ALMS1, OXR1, COLEC12, NFKB2, LRRC1, B3GLCT, SEZ6L, ZBTB11, LRRTM4, DNAJA4, SLC25A26, MORF4L2, ERBIN, STARD13, UBE2H, TTC7B, DHDH, TPD52L1, FANK1, MED13L, ANTXR1, MGA, ANKRD10, PHC3, CREB5, DTNBP1, RASSF4, ZHX3, ST7L, WDR33, BABAM2, SEPTIN11, FRMPD2, CLIP4, RBFOX2, CNTN1, TCEAL9, STK17A, RELCH, ZNF407, SETD2, PHF21B, SRRM1, EIF1AX, ROCK1, PTCHD1, SCRN1, UBE3D, HMGB1, SMARCA2, LUC7L, FAM171B, CSRNP1, OAT, CTNNAL1, CNTNAP3, CDKL1, ICA1L, HERC4, VTI1A, DGLUCY, LRP1B, SCFD1, CABIN1, NCOR1, CHST9, SUN1, WDR73, DSEL, ITPKC, FAM107A, PNP, SPATA6, PCED1B, ARSJ, CALN1, PDE3A, TULP2, PRICKLE2, MYLK, PLCG2, BCAR3, ALDH1A1, HBEGF, KAT6B, OTUD7A, TMEM135, IGSF11, RAD51B, PNPLA8, SLC35D4, NALCN, PPM1L, SIK3, GCNA, MAP2K3, CCDC121, HERC2, MTM1, CHLSN, CCDC91, ZDHHC2, AMOTL2, TSPAN5, GBE1, KCND3, MAP7D2, RHPN2, ASAP1, SNED1, PPP2CB, SUPT3H, WDPCP, PIP5K1A, FN1, APOL6, CMSS1, APBA1, CC2D2A, DPYSL3, CACNA1C, POU2F2, NUCB1, TBC1D5, NKTR, TPST1, SREBF1, KIAA0930, KCNMA1, AFF3, WLS, F3, CLASP1, SPIDR, RPAP2, PCM1, SCAPER, SLC7A5, ARID5B, NEO1, RPS6KA2, LDLR, DEDD2, GFAP, ZRANB2, HS3ST5, FAM228B, HSPA9, ATP9A, TEAD1, OSBPL11, GALNT16, BICC1, SEMA4A, ZNF254, LSMEM1, TRMT11, PPFIA1, RANGAP1, SYAP1, RANBP2, GFPT2, CYB5B, ADCY2, SLC38A2, UBR3, PI4K2B, SH3BGR, NUDC, TSEN2, GNPTAB, GDAP1, NUDCD3, P2RY14, ARL5A, MPHOSPH8, SMS, KAT6A, GPSM2, TAFA5, RALGPS1, ROBO1, CD109, ZNF680, EFR3A, OLFM1, NOCT, CARS2, LARGE1, DGKD, RUNX1T1, SERPINA3, DGKG, PCCA, PNLDC1, TMEM164, GAB2, DCUN1D4, ALK, ITPKB, NFIC, BBS5, OLA1, TULP3, WSB1, SMAD2, PKNOX2, H3-3B, SLC7A11, CRYBG3, RNF169, LCOR, LDLRAD3, CNN3, PKIA, USF3, AGBL4, ACSBG2, SRSF11, ECHDC2, HNRNPA2B1, APTX, AKAP6, OPA1, SLC18B1, ALG14, AP1G1, ZFHX4, TCIM, MKLN1, FBXO11, SLC24A4, SOX4, ATP2B4, STAT3, KIAA0319L, MGST1, P4HA1, PRSS23, BID, TBL1X, HSPA1L, BOC, HSPE1, CEP350, UBE4B, RGS6, ACTB, ZNF516, GPBP1, CCN1, FAT1, CDH20, TFRC, FNBP4, HSPB8, C1RL, MAN2A1, HLA-C, BCAS3, GOLGB1, MERTK, PPP1R15B, ETNK1, ARHGAP31, MRPS6, ST7, MRPL18, RPS6KA3, WBP2NL, DIPK1A, GRIK2, PRKAR2B, ARAP2, DCAF5, TANC2, NUDT4, SLC5A3, WDR7, STK40, DYRK3, MRAS, PFKFB3, PRAG1, LRIG1, HIBCH, RGN, WWC1, INTU, ERCC1, PLCE1, BAG3, APC, USP9Y, PPP1R12B, PDE8B, PWWP3A, UBE2D3, TBC1D24, GRM3, R3HDM1, ATP2C1, TRA2B, ZEB2, FIGN, C2orf72, RHOB, INTS10, PM20D2, PLSCR1, ZMYM4, TMEM47, NKIRAS2, CLEC16A, NAA50, ACYP2, TRIO, MED27, COMMD10, TAF15, ADCY8, SARAF, SUCLG2, IRAK2, TBCK, MGAT5, PTPRM, ANKFN1, AGAP1, TMCC1, BRINP2, SESN2, MTCH1, SPSB1, ACSL3, FCHSD2, TMBIM1, DPYSL2, MALRD1, SGCZ, ZFAND6, STRIP1, PPFIA2, TBC1D1, AHSA1, EPAS1, SSX2IP, SUMF1, CLIP1, DPH6, ITGA6, ZBTB16, STIP1, PIK3R3, MAP4K3, TLE4, SDK2, AQP4, WDR41, COL21A1, CTNNB1, CCDC138, TMPRSS9, OSMR, MBNL2, PPIP5K2, TWSG1, FKBP5, USP3, PHLPP1, CST3, GRID1, ADAMTS9, PRELID2, PTN, LHFPL2, MED12L, DMGDH, ZNF608, TAOK3, GYG2, MID1, EFNA5, TLR4, BACE2, HLCS, MINK1, ZNF438, EPS15, FADS2, RBM23, LGI1, SLC4A1AP, STPG4, FRMD6, HIVEP3, EDNRB, C17orf67, MCL1, ZSWIM7, EPB41L4A, GLS, PARD3, PPP1R9A, PHYHD1, FXR1, FTH1, MT1M, ASPH, IRF2BP2, LARP4, C1S, PHF10, HSPA8, MYO10, FARP1, TNS2, CA2, SPIN1, NAALADL2, NBAS, PDXDC1, HERC1, BCKDHB, HSPD1, PEAK1, DDR2, HSPA1A, IFI44, CNKSR2, CDYL, ABI1, SLC6A11, RUFY2, PTPN9, EIF4E, ARHGEF10, IFITM3, SHISA5, ZNF721, NEB, SAT1, RBAK-RBAKDN, GPR155, DOCK4, SLC4A4, JARID2, RND3, TAPT1, OGFRL1, UNC79, NFIL3, CD47, PLXDC2, SEC14L1, ENO1, ADAM12, ANKRD28, KLRD1, OSBPL3, USP54, MLLT10, SLC30A9, LHFPL6, MYORG, HFM1, CDC14A, TRAPPC9, CRISPLD1, TNFAIP6, CAMK2B, SEMA4B, ATP13A3, S100A1, PDE7B, IL17RB, SQSTM1, HUNK, ARID4A, ANAPC16, UST, IARS1, MAP4, ATP5F1B, MEST, CALM2, UFSP2, KLF7, PARD3B, NUDT3, GPT2, SAMTOR, SMAD1, ENTREP1, WNT5B, SGIP1, ANKRD37, FADS1, CLYBL, GABBR1, TYW1, SIX4, CLU, MACROD2, ROCK2, MAPK4, HSPH1, MT1X, HAP1, CARMIL1, MBD5, SLC9A9, COPA, FBXL17, ZFAND2A, NUFIP2, NR4A3, OSBPL1A, YTHDC1, LIMS1, MAP3K8, SYBU, TSHZ1, ANXA5, EPB41L1, KITLG, FOXO3, SCARA3, GRM7, COL11A1, NINL, CTDSPL, SGMS2, SLC39A11, ADAM32, CRYAB, PELI2, CACYBP, PRKRIP1, TECR, CSGALNACT1, ARHGAP5, DPYSL5, LCA5, FBXL4, TCP1, FOSB, PPP1R15A, PEG10, MEIS2, NCAM1, IMMP2L, FGFR3, LAP3, CCSER2, RAI14, ST3GAL1, CAMTA1, FBXO32, MAST4, BCAT2, TMOD2, EIF1, SCG2, NRP1, ZBTB7C, RALGAPA1, SMG6, SMC5, PSAT1, SESN3, STX8, ZNF678, TNS1, ERCC6L2, ANGPT1, QKI, ZNF280D, NCOA3, ANKRD36, GPHRB, CDH11, FKBP4, WFDC1, CCT5, EPS8, BCL2, CHD1, DNM3, PML, GATM, SELENOW, TYW3, TNRC6C, NPDC1, PLEKHA5, CHL1, ITPR1, CRADD, DUSP1, WDR70, ERC1, PALS1, NPAS3, SLC3A2, NFAT5, KCNIP4, MAP4K5, DGKB, ERI3, VWA8, BRINP3, SMURF2, ATP6V1A, SBF2, ADAMTS17, SHPRH, PPP2CA, THSD7A, SH3RF1, CPT1A, HMGCLL1, CREM, CFAP96, RASL12, NUDT9, ST13, RORB, PPP2R5C, ARRDC3, DOK5, PDE6D, ELOVL5, XAF1, HDX, ITSN2, MXD1, HNRNPU, PIP4K2A, HILPDA, METTL15, PPA2, FTO, ZNF91, ATXN10, RPRD2, MAP4K4, BAIAP2, TUBA4A, TSC22D2, JUNB, SLC22A15, DOCK7, UBB, AHCTF1, IRAG1, ULK2, PGAP1, ARHGEF3, LIFR, AUH, HSD17B7, ERRFI1, LUZP1, PARG, TEX14, CRIM1, MARCHF5, ZFP36L1, CAST, RERE, PCDH10, DOP1A, RELB, RAPGEF2, DOCK1, MYH9, WWOX, OSBPL6, EPHB1, TIPARP, SALL3, GALNT2, RHOQ, GABRG1, RAP1GDS1, CDHR3, URI1, FBXL14, STOX1, LRRFIP2, FAM168A, HSPA1B, AP5M1, MTSS2, RASSF10, VEGFA, SUGCT, DNAAF9, ARHGAP39, ZNF235, TMC4, DIP2C, PHYKPL, PPP3R1, ANKRD36C, PCTP, CRY1, DENND1B, HBP1, SPATS2L, PIH1D1, MTR, THOC1, MARCHF6, PHACTR3, SKIC3, DNAJA1, FBXO30, GPR75-ASB3, FGF14, AP4B1, PIR, TANK, ARNT2, KCNIP1, NTRK3, ANO6, CD59, GADD45B, CHST11, GNA14, DNAJC7, ANKDD1A, PDLIM5, TANC1, EPN2, PLCB1, HSP90AB1, TP53, CPEB4, TRIB1, SERGEF, TRPC1, NTM, PARN, TMEM87B, YWHAG, SNX3, FLRT2, G0S2, PUM1, PPP3CA, PDZRN3, SPOCK1, UNC5D, FSTL5, AQP1, TMOD3, PLOD1, FAM20C, LGI4, KCND2, RBFOX1, SEC24A, SENP7, GIGYF2, GREB1, FBXW4, MAP2K5, LSM6, TMEM168, GLI2, EZR, PCDH19, HIVEP2, UPP2, RNF122, NFKB1, HDAC8, YWHAQ, RPTOR, PRNP, GPN1, FAM162A, PSAP, DNM1L, UAP1, UBAC2, FGFR1, SDCBP, CALM1, RAB30, CD83, ACSL6, MAFF, PRDM2, CEP128, PLA2G4C, IFRD1, ST6GALNAC6, TAF4B, CCNH, ZFAND3, SF1, RYK, DENND5A, FNDC3B, IFI44L, RBM28, PPP1R3C, GNA12, CLK1, HERC6, ARB2A, ACACB, TENT5A, ZNF345, KCNQ3, TSPYL2, RSRP1, HGSNAT, EXOC4, EGR1, TTLL5, HMGN3, DUSP16, ACSS3, HPSE2, MYO18A, SEL1L3, CRLS1, C3orf70, LRRC3B, WDR48, CRTC3, SYT17, DHRSX, WARS1, SIK2, BCR, SERPINE2, LONRF3, PAN3, DNER, CHI3L1, TEP1, ZCCHC7, PRMT2, CPEB2, AZIN1, GRAMD1C, PGCKA1, EEF2K, GMPR, SHOC1, ACSBG1, AIG1, PCLO, GRAMD2B, BBS9, WASF2, BBOX1, AMER2, RIN2, BARD1, PDE4DIP, UBC, SPRED2, KANK1, CPQ, LRCH1, TRIM47, KLHL25, MSRA, CMIP, KIAA1755, ATF3, PRKCQ, FARS2, HIF1A, CHPT1, APOE, PIAS1, PTPRZ1, CEP112, SORL1, NUP210L, SLC14A1, RBM33, PTPRD, ATP1B2, NFKBIA, CEBPD, CNTNAP3B, KTN1, ASAP3, TRIM26, MT3, CEBPB, CXCL2, HS3ST3A1, NR4A2, CA13, CIRBP, NKAIN4, XRCC5, NBEAL1, RABGAP1L, CABLES1, STK33, ZNF10, SEPTIN7, DENND4C, PAG1, GNAL, LRRN3, MAP2, PPP2R2B, IGDCC4, SPTSSA, SMIM20, PAM, EGLN3, SHC3, HNRNPC, FMR1, UBE3C, MTMR1, RSRC1, BCO1, TRAF3, SYT9, CALD1, CAPZA1

Column: pnas.2300052120.sd09.xlsx-Astro_II-GeneId
Caption: Dataset S09 (XLSX)  Click here for additional data file
Genes (1200): ZNF197, PTAR1, RANBP2, EIF2S3, RUFY1, CYCS, ALDH1L1, BBOX1, FNBP1, FAF1, FOSB, RBAK-RBAKDN, RNF19A, SEM1, SCAPER, ARHGEF17, MAP4K4, CFI, SDCCAG8, FKBP5, NALCN, SLC39A11, MAML3, TMEM47, ATP9B, DSEL, PARP9, PRKD1, CPQ, GRM3, GEM, PADI2, UBE2H, STK40, SRRM1, FAM13A, DOCK4, EIF4ENIF1, MTARC2, TRPC1, ZNF254, C1RL, GRIP1, OAF, RIN2, CNTNAP3B, SUSD4, MTSS2, BRINP3, NAV1, METTL2B, ITGAV, BCAR3, ABLIM1, FRY, ULK2, BIRC2, MEAK7, PIGL, HIBCH, MTCH1, PFKFB3, NEO1, ERRFI1, TUT4, HSPA8, LONP2, JUN, CNTNAP1, EIF2AK4, GNA14, PLSCR4, CST3, RALGPS1, ARHGEF3, SEPTIN11, ILDR2, DRC11, FMR1, YWHAG, ZNF274, ADGRV1, WFDC1, KIAA0319L, LRRFIP2, COMMD10, ZEB2, ARMC9, FRMD5, IDI1, CCDC14, CCDC121, POGZ, ZNF721, ATP2B2, STAT3, SUCLG2, KIF16B, LEPR, HS6ST3, RGMA, CREM, IRS2, SLTM, TUBGCP5, ANKFY1, ATP13A3, MEST, RBM41, LHX2, SOD1, COLEC12, TLE1, UBC, PNLDC1, STX8, DST, CRADD, SLF2, ICE1, INTS10, DEDD2, FSTL5, HSPA1B, DPYSL3, INTS9, CHST6, MAP2, TOM1L2, LRRC4C, SNORC, TERF2IP, FGFR1, GASK1B, CHFR, AP5M1, HSPB8, XAF1, PRSS23, PPIP5K2, SLC44A1, CRIM1, DAAM1, ALPK1, TAFA5, COL21A1, CARMIL1, AKAP6, ERGIC1, TMEM178B, NOD1, IRS1, SORT1, SEMA5A, SPARCL1, COP1, TSEN2, PRELID2, RGS2, NLGN1, IFRD1, ANXA11, PDE10A, GYG2, ADAM23, BANP, CYP51A1, BCKDHB, ROBO1, PTMS, NOP58, PLCB4, ABTB2, ACTN1, SNED1, ARFGEF2, MEIS2, CABIN1, ARFGEF1, CPNE8, GASK1A, UPP2, AHDC1, SCFD2, HSPA6, PPP1R15B, FOSL1, PDE3A, BCAN, PRKCQ, IFI44L, KTN1, CCDC85A, SH3BGR, EPB41L1, ITPRID2, TYW1, BICRAL, RASGEF1B, CKB, HDAC8, NFIL3, ZNF714, GCNA, KAZN, CCN1, SHISA5, AR, SLC25A31, DNAI4, ELOVL5, BID, SUSD6, ZIC1, NTRK3, PAXBP1, DNAJA1, WARS1, DHX15, ATF3, CCT4, UBE2W, INPP5B, ARHGAP39, STIP1, NUDT9, WDR49, PARP6, ECE1, LSAMP, SYNPO2, MAF, ITGB4, CTXND1, CPEB4, MKNK1, ATP5F1B, SIPA1L1, TTN, INVS, MRPS6, FBXO11, SPMAP2L, AGFG2, SLC10A1, SMARCA2, CASC3, HSPA1A, PRPF3, ATP2C1, KIAA1328, EIF4E3, CRISPLD1, PTH1R, HIPK1, SEPTIN9, MTERF1, FXR1, PHF3, DOP1A, DNAAF9, GIPC2, OVCH1, VAT1L, KCTD7, FAM193B, SPATA6, USPL1, JUNB, VCAN, GOLGA8B, SOX4, DAP3, WDPCP, ZFYVE28, CTNNAL1, EFNA5, ZSCAN5A, TRIB1, PLCE1, EXOC4, PRDM5, ZNF37A, MAST4, CERS4, CCAR1, LRRC8A, GFPT2, SRGAP1, IFNGR2, SRBD1, ADGRB3, CUL4A, CCDC136, MACF1, SEMA4B, EMX2, FOS, SMOC1, CHD6, ACTB, METRN, PCSK5, RASSF4, TRIM26, NKAIN4, VPS35L, RHPN2, SLCO3A1, CPAMD8, PTCHD1, COL4A2, TNS2, BMPR1A, TSHZ2, LYVE1, NUDT3, ZRANB2, PUM3, UBA2, FAM20C, ARHGAP24, APOE, VPS13D, RGL1, NT5C2, PPP1R12B, TLK2, CEP192, PTPN9, RELCH, ADAM17, SUGT1, MAP2K3, ZNF280D, EPB41L3, TEAD1, PCLO, SEC24B, ABCC9, ADAM12, PIBF1, SQSTM1, ZFAND5, YEATS2, FRMPD2, KIAA1755, DLC1, CACNA2D3, FRMPD3, MORF4L2, TLCD4, CRY1, PCCA, XKR6, AHSA1, IFITM3, SMARCAL1, POU2F2, ECPAS, SREBF1, NRG2, KITLG, RAPGEF2, IL17D, B3GLCT, MTR, TCIM, SELENOW, ERCC6L2, SLC7A11, PDE8B, MLH3, PAM, MAFF, TBL1X, RNF169, CALM2, DDX50, DCAKD, ENTREP1, CRYBG3, ATR, TBC1D1, CFAP47, HERC1, RYK, SMIM20, EFNB2, CHD8, OTUD7A, WDFY3, MIGA1, PTPN22, VPS53, SLC16A2, RBKS, TRIM9, TAFA2, USP40, ZNF248, HSPA1L, YTHDF1, ANKRD36B, GUCY1A1, ALDOC, SESTD1, HNRNPA2B1, LRMDA, KANSL1L, PAPOLA, PPP2CA, ANKRD36C, TNS1, PTPN13, ARSB, SYBU, CERT1, RSRC1, SAP30BP, PSME4, MAN1C1, SUMF1, LUC7L, MYO9A, DGKB, COL18A1, BRINP2, ABI3BP, CCPG1, PSAP, ZNF24, OSBPL3, IL17RB, CDK2AP1, IER5, ANKRD28, LIFR, MGA, SMAD1, DAB2IP, NTM, TAB2, MAP3K5, FARP1, KCNQ5, EZR, ANO5, ADAMTSL3, PDE7B, ADGRB1, SEL1L3, LRBA, ITPKC, NBEAL1, NFASC, NUFIP2, CCDC92, RAB21, TENM4, MALRD1, HERC6, TMC4, SRP14, MT1X, MARCHF6, NCOA1, OSBPL1A, CHST9, PCBP1, AFF3, TSPYL2, HNRNPU, BCL6, ADCY2, PLEKHA5, DNAJB6, TUBA4A, MASP1, CWF19L2, NPAS2, AQP1, TARBP1, COL27A1, HIF1A, SERPINE2, FNBP4, PCM1, PLSCR1, TMBIM1, SPTSSA, LAP3, XRN1, C3orf70, CACYBP, PARP8, STXBP5L, CD99, RPS6KC1, MYLK, AP3B1, CDH11, TANC1, SIK3, CLU, SCG3, DNAJB4, IGFBP5, MGAT4C, PHACTR3, ZZZ3, SLC9A8, SAMTOR, GAB2, MBNL2, ETV1, WSB1, EIF4A2, PCDH10, PWWP3A, PLXDC2, C19orf12, RUVBL2, TBCK, ZNF334, SLC35E3, ADA2, MTM1, SLCO1C1, ZNF346, CPLANE1, PDE6D, TAFA1, RALGAPA1, PRXL2A, DCUN1D4, GPR75-ASB3, CALN1, SARAF, ZNF160, ARSJ, ZRANB3, ACSBG2, HSPA4L, DCLK1, GALNT15, AP1G1, PTPA, APC, PRDX1, ADGRL3, ZNF516, OSMR, ST3GAL1, BAG3, TTC7B, OSBPL11, NPNT, PPP3CA, DGKG, MARCHF3, DNAJA4, STIM2, CALD1, JMJD6, LRRN3, EVA1C, SYT17, PDLIM5, TRAPPC9, FABP7, MYRIP, SYT1, SIK2, ELOVL6, AKT3, APTX, IGDCC4, AHCTF1, CHORDC1, BLTP1, CAMK2D, MGST1, FLNA, NUDCD3, ROR1, FNDC3B, SLC38A2, UBE4B, C2orf69, TENT5A, JUND, DIPK1A, GSTM2, SLC25A29, ANKRD36, FAM228B, FBXW4, ZNF83, PTGES3, PEG10, CADM2, FAT1, STIM1, NDUFAF6, UBE2E1, ZNF621, NUDT4, G0S2, GJA1, KCTD3, COPA, RIPK2, PPP2R2B, ITFG1, HMBOX1, ACBD6, WLS, SLC35F1, ADAMTS17, GRIA2, CDKAL1, ZFP36L1, EGR1, APBA2, HSPA4, MINK1, DSCAML1, AP1S2, NFIA, USP3, HMGCLL1, PARN, TBC1D5, ASH1L, PDK4, VWA8, RNF10, INTU, CLINT1, UBB, ANO4, HIP1R, MTCH2, KIF2A, JAKMIP1, SIMC1, SCMH1, ANKRD6, ZNF326, PARD3B, PLOD2, DYNC2I1, SEZ6L, H3-3B, PDE1C, DGLUCY, GPN1, AFDN, LHFPL6, AMOTL2, PPP1R3C, UBE2R2, MAPK4, RPAP2, DTNB, UGGT2, NSD2, GABBR1, SH3RF1, KSR2, BABAM2, PRPF6, HIF3A, TAF15, PRRT2, EEF1G, KLRD1, SLC7A5, EIF5, ME3, PPFIA2, DCAF5, NEBL, HSPA5, HSPE1, HMGB1, SLC25A33, CHI3L1, SPRED2, WDR73, TUBA1A, MAN2A1, MDN1, SIX4, CHADL, MBOAT7, WHRN, PRR16, CLK1, RETREG1, PRDX6, PFKFB2, GATAD1, FBN1, PTPRZ1, MTOR, HILPDA, CLK3, IFI16, SPART, ANKRD37, TENT2, L3MBTL4, AP4B1, GOLGB1, HIPK3, TECR, PHLPP1, PSMG4, FGD4, FOSL2, SESN3, SCN1A, ZNF10, GMPR, RASGEF1A, SEC14L2, FADS2, HSP90AB1, PI4KA, ALMS1, ROCK1, WNT5B, WIF1, MSI2, GNAS, NUDC, SERPINI2, LAMA4, CRYAB, STON2, CCDC13, C3, AKAP10, CENPV, ETNK1, PLCB1, MAP1LC3B2, PRPF38A, ST13, GATM, TRPM3, LSMEM1, KCND2, MAP4K5, DPYD, PIRT, RNF4, RFTN1, CRLF1, PRMT2, IGFBP7, HGSNAT, ANGPT1, ERBIN, TANGO6, LRP1B, DPYSL2, AKAP9, ZNF568, SLC23A2, ZMAT1, TSC22D2, SLC5A3, HFM1, DYNC1H1, NFIB, NFAT5, AIG1, CHLSN, CCDC138, GRIK2, ZNF790, RANGAP1, RNF24, EIF1AX, SCUBE2, GFAP, CRPPA, OGA, HLCS, NFIC, INSYN2B, HSPA9, NCOA6, ANKRD12, MIB1, SALL3, PRKN, AGTPBP1, NTRK2, GPHRB, TIMM23B, HS3ST3A1, QKI, CEP170, IRF2BP2, DPY19L3, PDE7A, STK17A, AUH, ICA1L, MFAP3, BOC, JAKMIP2, TAOK3, ACTRT3, STK3, CEMIP, FNIP1, NRIP1, MCU, ARHGAP26, WASF2, BCL2, NUCB1, PRKX, PPP2R5C, LRRTM2, MCC, FKBP4, CFAP96, CDYL, CCNH, IRAK1BP1, TULP2, FLOT1, OAZ1, IDH1, ACTN2, BARD1, SBF2, PNN, RERE, COL5A3, MAP3K14, UBE2D3, TUBB4B, LARGE1, MKLN1, LRP4, CEP112, FZD3, RORB, SLC25A43, CD109, SNX3, RGS6, CNTNAP3, GLI2, MED12L, ZNF708, FAM193A, PNP, MRTFA, LARS1, PRDM2, ADAMTS9, WWOX, VAV3, HBP1, DHRS3, SLC22A15, SEMA4A, RBM33, NSD3, IER2, DCLK2, RNF122, SLC14A1, ULK4, NCOA7, STRIP1, FAM171B, SYTL4, LRRTM4, IMMP2L, PHYKPL, BRWD1, TRIM22, CP, UTRN, PHYHD1, ARMH3, HSPH1, SRSF11, PCNT, PLEKHA8, URB1, TCF4, KCND3, ZFAND2A, GALNT16, ZNF292, LAMB4, AGBL4, SERGEF, ARID5B, GNG7, GPBP1, ARMH4, RUFY3, ST6GAL1, ARL8B, DHDH, HMGCS1, TOP6BL, GREB1, R3HDM1, HERC2, ACACB, SAMHD1, KRCC1, MRPL18, ZNF91, ELF2, PHF10, ANKRD10, YLPM1, NCEH1, SPOCK2, LIMK2, FMNL2, TGFBR3, RSU1, WDR45, GALNT10, MED13L, CRLS1, GGNBP2, PARP14, PRRC2B, MAPT, PRKCE, SOX2, TSPYL4, PPP1R15A, CPED1, BCR, CAB39L, WBP2NL, PI4K2B, SERPINA3, SAT1, ATP9A, TASOR2, SHF, RFX4, PATJ, PNRC1, STPG4, TNRC6C, CACHD1, BAMBI, JDP2, SLC25A13, LSM6, GNG12, DNAAF11, PCNX1, TCP1, TMED10, ST6GALNAC5, CD44, TDRD3, ATN1, PRKRIP1, PEBP1, ABHD3, MED27, NAA16, CHD1, BCL2L15, MYO5C, LIMCH1, MYORG, ASAP3, TANC2, VPS13B, EGLN3, PIK3R3, CCT2, AGT, TMEM164, LARP4, FEM1C, PIP5K1A, HSPB1, GLUD1, ZFHX4, INPP1, PPFIA1, ZNF532, ENTREP2, NCAM1, IQGAP1, OTUD7B, AOPEP, DYM, CTNNA2, GIT2, CPE, SLC24A4, NR4A3, TCEAL9, TANK, DNAJC6, CACNB2, NFX1, DNM3, PRNP, SLC4A1AP, TOB1, SLC9A9, TFRC, ATP1A2, TTC7A, KCNMA1, PCED1B, NRXN1, CLIC4, CACNA1C, RBM28, MXD1, ANKDD1A, GLS, DNAJB1, IRAG1, FCHSD2, ABCA3, HSPD1, RALGDS, CSNK1A1, PRR14L, NPL, PDZRN3, HERC4, BMPER, CLEC16A, BPTF, CNKSR2, ANTXR1, ITPKB, HIPK2, PRRC2C, ZNF608, ACSL3, MAGI1, NKTR, IFI44, FGF1, ZNRF2, FBXL14, MOB4, MAP4, APP, ANGPTL4, CHD9, FAM107A, NOL10, EXOC2, BTBD9, GABRG1, KCTD1, SERPINH1, MAP1B, EEF1A1, FTO, MCCC1, FAM162A, SLC38A1, LYST, ERCC1, MYO18A, FGF14, ZBED5, MAOB, NIPSNAP2, C17orf67, METTL6, NR4A2, NHSL1, HNRNPDL, ZNF345, ZCCHC24, AHNAK, CD83, MAP2K5, PPA2, DUSP1, ARHGAP5, EIF2B3, TPD52L1, RYR3, LRRN1, UNC5D, GRAMD2B, OAT, SNAP23, GADD45B, ZNF782, HPSE2, ZSWIM6, THOC1, DNTTIP2, C1S, CDHR3, NKIRAS2, SRRM2, LIMS1, PMVK, TMEM123, RAD52, HSP90AA1, MAP7D2, PRICKLE2, PITPNM2, EPS8L2, RB1CC1, PCDH9, FERMT3, LAMA2, ABI1, FBXL4, EXOSC10, ZC3H11A, KDM6B, MATN2, GNA12, MSX1, SPRY2, ALCAM, LRRC23, PTPRJ, PDE4D, TXNIP, ACSS3, ACO2, C1R, SGK3, CSGALNACT2, APOL6, ZHX2, ZBTB7C, ARHGEF10, MT3, CD38, UGCG, NRP1, MAIP1, AZIN1, BBS2, MRTFB, ALDH1A1, TPST1, SETX, ASPH, RASSF10, NAA50, STOX1, ZFAND6, IDH2, CADPS, WWC1, XPO1, MTHFD1L, SEC14L1, NR4A1, KLF7, ARMH1, PPP3R1, DPP10, RTN4, PROX1, SSBP1, GOLM2, SMS, RASL12, TSHZ1, ASCC3, FBXL17, TEX14, PGAP1, SEPTIN7, KNOP1, TENT4B, SLC1A2, NKRF, F3
